Paper: PMC3766266 (part 4 of 105)
Gene lists read by software from the paper's tables and supplementary files (Rummagene). Names were converted to human gene symbols, whatever the organism studied; row order is not kept.

Column: 1476-4598-12-70-S2.xlsx-McArdleWilzén_12_Up-Gene_ID
Genes (957): ABCA1, ABCA8, ABCC5, ABCD4, ABCE1, ABRAXAS2, ACAP2, ACIN1, ACTA2, ADA, ADAM10, ADAM19, ADAM9, ADAMDEC1, ADCY7, ADGRG1, ADGRL1, ADH1B, ADH5, ADIPOR2, ADNP2, ADO, ADPGK, AFG2B, AGPAT5, AHCTF1, AHCYL1, AHNAK2, AHR, AK2, AKAP8, AKR1A1, ALAS1, ALDH18A1, ALDH1A2, ALG13, ALK, ALKBH1, AMT, ANGEL1, ANKRD10, ANP32A, ANP32B, ANP32E, ANXA1, ANXA4, AP1G1, AP1G2, APTX, AQR, ARAF, AREL1, ARF6, ARG2, ARGLU1, ARHGAP17, ARHGAP19, ARHGEF10, ARHGEF18, ARHGEF28, ARHGEF7, ARID1A, ARID3B, ARID4A, ARL6IP1, ARPC5L, ASF1B, ASPH, ASPM, ATAD2, ATAD2B, ATF1, ATG3, ATP13A3, ATP5F1C, ATP5MJ, ATR, AURKA, AURKB, AXL, B4GALT1, BACE2, BACH1, BAG5, BAP1, BAZ1A, BCCIP, BCL6, BIRC5, BLM, BMS1, BORA, BRCA1, BRD7, BRD8, BTAF1, BUB1, BUB1B, BUB3, C1GALT1C1, C1QB, C1R, C1S, C1orf115, C2orf68, C3AR1, C6orf120, CAMK2N1, CANT1, CASP8AP2, CAT, CAV2, CAVIN1, CBR4, CBX1, CCDC47, CCDC93, CCN2, CCNA1, CCNA2, CCNB1, CCNB2, CCNF, CCNJ, CCNL1, CCP110, CD14, CD163, CD2AP, CD36, CD4, CDC20, CDC23, CDC25A, CDC25B, CDC25C, CDC45, CDC6, CDC7, CDCA4, CDCA8, CDH4, CDK11A, CDK2, CDK5RAP3, CDKN3, CDT1, CDV3, CENPA, CENPC, CENPE, CENPF, CENPN, CENPU, CEP135, CEP162, CEP192, CEP55, CFD, CFH, CHAF1A, CHD7, CHERP, CHST15, CHUK, CIT, CKAP2, CKAP5, CKB, CKS2, CLEC4A, CLK3, CLK4, CLP1, CNOT1, CNP, CNTRL, COL4A1, COL5A1, COL5A2, COL5A3, COLEC12, COQ2, COQ9, COTL1, CRTC3, CSF1R, CSGALNACT1, CSGALNACT2, CSRP2, CSTF3, CTCF, CTPS1, CTSC, CUL4A, CXCL12, CYP26B1, DAB2, DAZAP1, DBF4, DCUN1D1, DCUN1D4, DDB2, DDX39A, DDX5, DDX50, DDX52, DECR2, DEK, DET1, DGCR8, DHFR, DHX15, DHX38, DHX8, DKC1, DLG3, DLGAP5, DMPK, DMXL2, DNA2, DNAAF2, DNAAF5, DNAJA1, DNAJB5, DNAJC9, DNMT1, DNTTIP2, DOCK3, DOLPP1, DONSON, DPF2, DRAM1, DSCC1, DSE, DTL, DUS1L, DUT, E2F1, E2F3, EBP, ECM1, ECT2, EDRF1, EFNA5, EIF2B1, EIF2B2, EIF2S1, EIF4A3, EIF4E, EIF4EBP2, EIF5, ELP1, EMC2, EMC7, EMC9, ENDOG, ENOSF1, ENTR1, ENTREP3, ERH, ERLIN1, ESPL1, ETF1, ETFB, EVL, EXD2, EXO1, EXOC1, EXOSC10, EXOSC9, EXT2, EZH2, F12, FAF1, FAM111A, FAM120A, FAM13A, FAM32A, FAN1, FANCI, FAS, FASTKD5, FBLN1, FBLN2, FBXL12, FBXO34, FBXO5, FBXW2, FEM1B, FEN1, FERMT2, FERRY3, FILIP1L, FKBP11, FKBP15, FKBP3, FMO1, FN1, FNBP4, FOXM1, FSTL1, FTH1, FUCA1, FZD4, G3BP1, GALC, GAR1, GARRE1, GATB, GFPT2, GFRA2, GGA2, GGA3, GGCT, GGH, GINS1, GINS2, GINS3, GLRX, GLT8D1, GMNN, GMPR2, GNL3, GOLGA5, GPHN, GPR107, GRAMD2B, GRIK2, GRK5, GSN, H2AC6, H2AZ1, H2BC12, HADH, HAT1, HCCS, HCFC1, HCK, HEG1, HELZ, HERC2, HEXB, HILPDA, HIRIP3, HJURP, HLA-DMA, HMGB2, HMGB3, HMGN1, HMGN2, HMMR, HNMT, HNRNPA2B1, HNRNPAB, HNRNPC, HNRNPD, HNRNPDL, HNRNPF, HNRNPH3, HNRNPK, HNRNPM, HOXD4, HSPA14, HSPA5, HSPBAP1, HTRA1, IARS1, ICE2, ICMT, IDI1, IFI16, IFI44, IFIH1, IFITM2, IFNGR1, IGFBP4, IGFBP7, IKBKB, IL11RA, IMPDH2, ING2, INTS12, IQGAP1, IRAK1, ISL1, ITGAM, ITGB3BP, ITIH5, ITPRID2, ITSN1, JADE1, JADE3, KANK2, KANSL2, KAT2B, KAT6A, KCTD9, KDM1A, KDM3A, KEAP1, KHDC4, KIF11, KIF14, KIF15, KIF18A, KIF18B, KIF20A, KIF22, KIF23, KIF2C, KIF4A, KIFBP, KIFC1, KLF10, KNTC1, KPNB1, LAGE3, LAMB2, LAMTOR3, LAP3, LARP4B, LARP7, LBR, LDHA, LIG1, LIMA1, LIPA, LMCD1, LMNB1, LMNB2, LONP1, LOX, LPAR6, LPXN, LRBA, LRIF1, LRP10, LRRC37A2, LRRC59, LSM14A, LSM3, LUC7L2, LYSET, LZTFL1, MAB21L1, MACROH2A1, MAD2L1, MAD2L1BP, MAGEF1, MAGOH, MANF, MAPK1IP1L, MAPK9, MARK3, MAX, MBD2, MBNL1, MCM10, MCM2, MCM3, MCM5, MCM6, MCM7, MDC1, MDN1, MED14, MED20, MEF2A, MEF2C, MELK, METAP1, METTL22, METTL3, METTL4, MEX3C, MFAP1, MFN1, MGA, MGAT1, MGAT2, MINDY3, MINPP1, MIS18A, MKI67, MKRN2, MLH1, MORF4L2, MOSPD2, MPHOSPH9, MPP1, MPP3, MRPL3, MRPL39, MRPL46, MRPL58, MRPS22, MRTFB, MS4A4A, MS4A6A, MT1E, MT1G, MT1H, MT1HL1, MT1X, MT2A, MTFR1, MTHFD1, MTMR4, MXD3, MYBL1, MYBL2, MYC, MYNN, MYOF, MYRF, NAA16, NASP, NCAPG, NCAPG2, NCAPH, NCK1, NCOA4, NDC80, NDUFB8, NECAP2, NEDD8, NEK2, NEK4, NEK9, NEMF, NEMP1, NFATC3, NGDN, NGLY1, NHLRC2, NIF3L1, NIPA2, NMI, NNMT, NOAZFP, NOL11, NOL8, NOL9, NOLC1, NOP16, NOTCH2, NPHP4, NPR2, NPTX2, NR1H3, NSD2, NSF, NUMB, NUP107, NUP160, NUP188, NUP205, NUP37, NUP50, NUP54, NUP85, NUP93, NUP98, NUSAP1, NXF1, ODC1, OGT, OIP5, OLFML2B, OPA1, ORC6, OSBP, OSBPL11, OTUD3, OXA1L, OXSM, OXSR1, P4HA1, PAF1, PAGR1, PALB2, PALMD, PANK2, PAPOLA, PAQR3, PARL, PARP2, PARP6, PASK, PAXBP1, PAXIP1, PBK, PCDH8, PCLAF, PCNA, PCNT, PDCD5, PDE8A, PDIA5, PDSS1, PDXDC1, PER2, PGAM1, PGRMC1, PGS1, PHLPP1, PIEZO1, PIK3R3, PIK3R4, PIMREG, PKD2, PKMYT1, PLCL2, PLIN2, PLK4, PLPP1, PLS3, PLSCR1, PLSCR4, PNMA1, PNN, POGLUT1, POLA1, POLA2, POLD1, POLE, POLG2, POLI, POLR1C, POLR2B, PON2, PPIF, PPM1D, PPP1R8, PPP2R3C, PPP4R1, PPP4R3A, PPP6R3, PPRC1, PPWD1, PRC1, PRDX3, PRDX4, PRKDC, PRMT5, PRPF3, PRPF38B, PRPF39, PRPS1, PRPSAP1, PRSS23, PSEN1, PSMA3, PSMA4, PSMC1, PSMC3IP, PSMC5, PSMC6, PSMD5, PSMD6, PSMG2, PSRC1, PTPRE, PTTG1, PTTG1IP, PUDP, PUM3, PXDC1, QKI, QRICH1, RAB8A, RACGAP1, RAD51, RAD51AP1, RAD51C, RAD54B, RAD54L2, RADX, RAF1, RANBP1, RARS1, RBBP6, RBM10, RBM25, RBM28, RBM39, RBM5, RBM6, RBPMS, RCE1, RCN2, RCOR1, RDH11, REC8, RECK, RECQL4, REPIN1, RFC3, RFC4, RFC5, RGL1, RHOA, RIOX1, RLF, RMDN3, RMI1, RMND5B, RNASE1, RNASE6, RNASEH2A, RNASEH2B, RNF111, RNF114, RNF130, RNF138, ROCK1, RPA2, RPAP1, RPS6KB1, RREB1, RRM1, RRM2, RSRP1, RTRAF, RUFY2, S100A10, SAC3D1, SAE1, SAMSN1, SAP30, SART1, SCAF4, SCFD1, SCML1, SCML2, SEC11A, SEC13, SEC16A, SEC23A, SEC23IP, SEC24C, SECISBP2, SEL1L, SENP5, SERP1, SERPINB1, SERPINF1, SERPING1, SET, SETBP1, SETD2, SETD3, SETX, SF1, SF3B3, SFPQ, SGPL1, SH2B3, SH3GL3, SHLD2, SHQ1, SIRPA, SIVA1, SKA1, SLC15A3, SLC20A1, SLC25A5, SLC33A1, SLC35B1, SLC35G2, SLC7A6, SLF2, SLIRP, SLTM, SMAD4, SMAD7, SMARCA5, SMC1A, SMC2, SMC4, SMCHD1, SMPDL3A, SNF8, SNRPD1, SNW1, SNX1, SNX6, SP100, SPAG5, SPART, SPDL1, SPG11, SPG7, SPRY2, SPTSSA, SQLE, SREK1, SRP54, SRPRB, SRPX, SRRT, SRSF1, SRSF2, SRSF4, SRSF5, SRSF7, SS18L2, ST6GAL1, STAB1, STAG1, STAT5B, STAT6, STIL, STK38, STOM, STOML2, STRN3, STX3, SUCLG2, SULT1A1, SULT1A2, SUPT16H, SWAP70, SYNCRIP, SYNE3, SYPL1, TACC3, TAF1C, TAF5, TARDBP, TASOR, TASOR2, TATDN2, TBC1D1, TBC1D2B, TBC1D31, TCEAL2, TCERG1, TCTN3, TEX30, TFAM, TFDP1, TFG, TFRC, TGFBR2, TIAL1, TIMELESS, TIMM23, TJP1, TJP2, TK1, TLK2, TM2D3, TM9SF3, TMED10, TMED5, TMEM165, TMEM39A, TMEM43, TMEM70, TMT1A, TMX1, TOB1, TOGARAM1, TOMM70, TOP2A, TOP3A, TOPBP1, TOR1B, TOX, TPBG, TPP1, TPX2, TRAM1, TRAPPC11, TRIAP1, TRIM22, TRIM37, TRIM9, TRIP13, TRIP4, TRMT13, TRMT5, TROAP, TTK, TTLL5, TUT4, TUT7, TYK2, TYMS, TYW2, U2SURP, UBA2, UBE2A, UBE2C, UBP1, UBR4, UBR7, UMPS, UNC13B, UNG, UPF3B, UQCRC1, UQCRFS1, USP24, USP6, UTP3, UTP6, VBP1, VCL, VCPKMT, VIM, VKORC1, VPS26C, VRK1, VSIG4, WAPL, WBP1L, WDR26, WDR48, WDR74, WEE1, XPC, YEATS2, YIPF6, YTHDC1, ZBTB1, ZBTB11, ZBTB5, ZCCHC8, ZDHHC6, ZDHHC7, ZFYVE16, ZFYVE26, ZKSCAN7, ZMPSTE24, ZMYM3, ZNF106, ZNF107, ZNF146, ZNF177, ZNF195, ZNF217, ZNF263, ZNF266, ZNF318, ZNF324, ZNF410, ZNF43, ZNF443, ZNF606, ZNF706, ZNF93, ZSCAN9, ZWILCH, ZWINT

Column: 1476-4598-12-70-S2.xlsx-McArdleWilzén_13_Up-Gene_ID
Genes (941): AATF, ABCC1, ABCC4, ABCE1, ACAA2, ACOT13, ACTL6A, ACY1, ADGRA3, ADSL, AFG2B, AGPAT5, AHCTF1, AHCY, AIMP1, AIMP2, AKAP8, ALDH18A1, ALG13, ALG6, ALG8, ALG9, ALK, ALMS1, AMD1, AMH, AMMECR1, ANAPC1, ANAPC10, ANGPTL2, ANP32A, ANP32B, ANP32E, AP1AR, APEX1, APOO, APTX, ARC, ARF4, ARHGAP17, ARHGAP19, ARHGAP29, ARHGEF10, ARHGEF2, ARHGEF7, ARMC6, ASAP2, ASNSD1, ASPH, ASPM, ASS1, ATIC, ATP10D, ATP13A3, ATP5F1C, ATP5MC2, ATP5ME, ATP5PO, ATR, AURKA, AURKB, BAMBI, BAZ1A, BCCIP, BCHE, BDH1, BIRC5, BLM, BMS1, BNC2, BOP1, BORA, BRCA1, BTF3, BTG3, BUB1, BUB1B, BYSL, BZW2, C14orf93, C19orf53, C1QBP, C5AR1, CAD, CAMKV, CBR4, CBS, CCDC47, CCDC51, CCDC59, CCNA2, CCNB1, CCNB1IP1, CCNB2, CCNH, CCNI, CCNJ, CCNL1, CCT3, CCT4, CCT5, CCT7, CCT8, CD320, CDC123, CDC42EP3, CDC45, CDC7, CDCA4, CDK12, CDK2, CDK2AP1, CDK4, CDKN3, CEBPZ, CENPA, CENPE, CENPF, CENPU, CEP135, CEP192, CEP55, CETN3, CHAF1A, CHD1L, CHD7, CHODL, CHORDC1, CKAP2, CKS2, CLASRP, CLCC1, CLK2, CLNS1A, CNBP, CNIH4, CNOT1, CNOT6, COLEC12, COPB2, COQ2, COQ8A, COX15, CPOX, CPSF6, CREBZF, CRKL, CRTAP, CSE1L, CSGALNACT2, CSRP2, CSTF3, CUL4A, CUX2, CYFIP1, CYRIB, DAXX, DAZAP1, DBF4, DCTPP1, DDR2, DDX1, DDX10, DDX11, DDX21, DDX39A, DDX46, DDX47, DDX50, DDX52, DDX54, DECR1, DESI2, DGCR8, DHFR, DHX15, DHX40, DIMT1, DKC1, DLGAP5, DLL3, DNA2, DNAAF2, DNAAF5, DNAJC2, DNMT1, DNTTIP2, DONSON, DPH5, DPY19L4, DSCC1, DTL, DUSP4, DUT, DYRK3, E2F1, E2F3, EBP, ECD, ECPAS, ECT2, EEF1B2, EEF1D, EEF1E1, EFS, EIF2AK3, EIF2B5, EIF2S1, EIF3A, EIF3B, EIF3E, EIF3H, EIF3J, EIF3M, EIF4E, EIF4EBP1, ELK1, ELOVL6, EMC2, ENOPH1, ENOSF1, ENTR1, ENTREP3, ERCC1, ERLIN1, ESPL1, ESRRA, ETF1, EWSR1, EXO1, EXOSC4, EXOSC7, EXOSC9, EZH2, FAHD2A, FAM13A, FAM193A, FAN1, FANCI, FARS2, FARSA, FASTKD2, FASTKD3, FBL, FBXO5, FEN1, FEZ1, FGF2, FJX1, FKBP10, FLNB, FN1, FNTA, FOXM1, FRMD4B, FRYL, FUBP3, G3BP1, GAL, GALNT2, GAR1, GART, GATAD2A, GCDH, GCLC, GCN1, GEMIN4, GFRA2, GGA1, GGCT, GINS1, GINS3, GLA, GLB1, GLB1L2, GLDC, GLT8D1, GMCL1, GMNN, GMPS, GNL3, GOLPH3L, GOT2, GPN3, GPR19, GRPEL1, GRSF1, GRWD1, GSPT1, GTF2E2, GTF2F2, GTF3C2, GTF3C3, GTPBP4, GULP1, GUSB, H2AZ1, HACD2, HACL2, HADH, HAT1, HAUS3, HAUS4, HCFC1, HDAC2, HDGF, HEATR1, HILPDA, HINT1, HJURP, HK2, HLTF, HMGA1, HMGB2, HMGB3, HMMR, HNRNPA1, HNRNPA2B1, HNRNPAB, HNRNPC, HNRNPD, HNRNPDL, HNRNPF, HNRNPH3, HNRNPM, HOMER1, HOMER3, HOOK2, HOXD10, HOXD3, HOXD4, HOXD9, HPS4, HSPA14, HSPA9, HSPBAP1, HSPBP1, HSPD1, HSPE1, IARS1, IARS2, IBTK, IMPDH2, INTS12, INTS13, IPO4, IPO5, IPO7, IQCB1, IRAK1, ITPR1, IVNS1ABP, JADE1, JADE3, KATNB1, KCNN2, KCTD3, KDM3A, KEAP1, KIF11, KIF14, KIF15, KIF18B, KIF20A, KIF22, KIF23, KIF4A, KIFC1, KIT, KLHL23, KNTC1, KPNB1, KXD1, LAMTOR3, LAPTM4B, LARP4, LARP7, LARS2, LAS1L, LBR, LDHA, LDHB, LGR4, LGR5, LGTN, LIG1, LIG3, LMNB2, LMO3, LONP1, LPGAT1, LRBA, LRP12, LRPPRC, LRRC37A2, LRRC59, LRRC8D, LSG1, LSM14A, LSM2, LSM3, LSM4, LSM7, LSM8, LTBP1, MAD2L1, MAK16, MANF, MAP3K4, MAP3K8, MARK3, MBD3, MBD4, MCCC1, MCCC2, MCM2, MCM3, MCM5, MCM6, MCM7, MDN1, ME2, MED14, MED17, MED28, MED7, MELK, MEPCE, METAP1, METAP2, METTL13, METTL3, METTL4, MEX3C, MFAP4, MFN1, MGA, MGAT2, MID1, MINPP1, MIS12, MIS18A, MKI67, MKRN2, MMADHC, MMP1, MMS19, MPC1, MPHOSPH9, MPST, MRPL11, MRPL15, MRPL23, MRPL3, MRPL39, MRPL9, MRPS10, MRPS11, MRPS2, MRPS22, MRPS27, MRPS30, MSH6, MSL2, MTFR1, MTHFD1, MTHFD2, MTHFD2L, MTR, MTREX, MYBBP1A, MYBL1, MYCN, MYDGF, MYNN, NAP1L1, NAT10, NCAPD3, NCAPG, NCAPG2, NCAPH, NCBP1, NDC80, NDUFA7, NDUFAF4, NDUFB5, NEK2, NEK4, NELFA, NELFE, NEMP1, NETO2, NFIB, NFYB, NHLH2, NHP2, NIF3L1, NME4, NOAZFP, NOC3L, NOL11, NOL7, NOL8, NOP14, NOP16, NPM1, NPM3, NR2F1, NSD2, NSMAF, NSMCE4A, NUCLEOLIN, NUDT11, NUDT9, NUMB, NUP107, NUP153, NUP160, NUP188, NUP205, NUP37, NUP54, NUP62, NUP85, NUP93, NUSAP1, ODC1, OIP5, ORC2, ORC6, OXA1L, OXSR1, P3H4, P4HA1, PABPC3, PAICS, PAPOLA, PAQR3, PAQR6, PARPBP, PATZ1, PAXBP1, PBK, PCCB, PCGF3, PCNA, PDCD11, PDE8A, PDIA6, PDS5A, PDZRN3, PENK, PES1, PEX12, PEX7, PFAS, PFKM, PGRMC2, PHB2, PHGDH, PHKA2, PHTF2, PIGA, PIGG, PIH1D1, PIK3R4, PIMREG, PKD2, PKMYT1, PKP4, PLAA, PLIN2, PLK4, PMPCB, PMS1, PNN, POGLUT1, POGLUT2, POLA1, POLD1, POLD2, POLD3, POLDIP2, POLDIP3, POLE, POLG2, POLR1C, POLR1E, POLR2B, POLR2F, POLR2H, POLR3D, POP7, PPA1, PPA2, PPARGC1A, PPAT, PPIF, PPP2R3C, PPRC1, PPWD1, PRC1, PRDX4, PRDX6, PRIM1, PRIM2, PRMT5, PRPF3, PRPF38B, PRPS1, PRSS12, PSAT1, PSMA3, PSMA5, PSMB1, PSMD6, PSME4, PSMG1, PSMG2, PSRC1, PTBP1, PTCH1, PTDSS1, PTPN13, PTRH2, PTTG1, PUM3, PUS7, QPRT, QRICH1, QTRT2, RABEPK, RACGAP1, RACK1, RAD50, RAD51, RAD51AP1, RAD54B, RAF1, RAI14, RAN, RANBP1, RANBP17, RARS1, RBBP6, RBBP8, RBM10, RBM22, RBM25, RBM28, RBMX, RBPJ, REC8, RECQL4, REPIN1, RET, REXO2, RFC1, RFC3, RFC4, RFXANK, RIF1, RLIG1, RMDN3, RNASEH2A, RNF138, ROCK1, RPIA, RPL10, RPL10A, RPL12, RPL14, RPL17, RPL18, RPL19, RPL23, RPL24, RPL3, RPL31, RPL35, RPL36, RPL36A, RPL4, RPL7, RPL7A, RPLP0, RPRD1A, RPS15, RPS15A, RPS16, RPS3A, RPS5, RPS6, RPS7, RPS9, RRM2, RRP1, RRP1B, RRP9, RRS1, RSL24D1, RTRAF, RUVBL1, RUVBL2, RYK, SACM1L, SACS, SAFB, SAMM50, SAP30, SCAF4, SCAP, SCD, SCML1, SCML2, SCRIB, SDAD1, SDHAF3, SEC13, SEC23A, SEC31A, SEH1L, SEL1L, SEMA5A, SET, SETD2, SETMAR, SF3B3, SHMT2, SHQ1, SIAH2, SINHCAF, SKP2, SLBP, SLC16A1, SLC19A1, SLC19A2, SLC1A5, SLC20A1, SLC25A20, SLC25A24, SLC25A38, SLC25A5, SLC30A3, SLC30A9, SLC33A1, SLC35F2, SLC35G2, SLC39A4, SLC39A6, SLC4A7, SLC5A6, SLC6A15, SLC75A1, SLC7A6, SLIT1, SMAD3, SMARCA4, SMARCA5, SMARCC1, SMC4, SMCHD1, SMIM7, SMS, SMYD3, SNAPC1, SNF8, SNRPA, SNRPA1, SNRPD1, SNRPD2, SNRPE, SNRPF, SNRPG, SNX5, SPAG5, SPART, SPC25, SPDL1, SPG11, SPRED2, SQLE, SREK1, SRF, SRP72, SRPK1, SRPRB, SRRT, SRSF1, SRSF2, SRSF3, SRSF7, SSBP1, SSR2, SSR4, SSRP1, ST13, ST3GAL6, STAU2, STOML2, SUPT16H, SUPV3L1, SUSD4, SVIL, SYNCRIP, TAF1D, TAF7, TASOR2, TATDN2, TBP, TCERG1, TCF12, TCF3, TCP1, TCTN3, TDP1, TDRD3, TECR, TENM4, TENT4A, TEX10, TFRC, TGIF1, TGIF2, THUMPD2, TIAM1, TIMCC, TIMELESS, TIMM13, TIMM23, TIMM9, TJAP1, TK1, TKT, TLK1, TMEM100, TMEM131L, TMEM135, TMEM161A, TMEM165, TMEM168, TMEM33, TMEM39A, TMEM43, TMEM70, TMEM97, TMX1, TNFRSF10B, TNFRSF21, TOGARAM1, TOMM70, TOP2A, TOPBP1, TP53, TP53I11, TPX2, TRAF4, TRAP1, TRAPPC11, TRIAP1, TRIM24, TRIM28, TRIM9, TRIP13, TRMO, TRMT1, TRMT11, TRMT13, TSFM, TSLIG3A, TSPAN6, TTC28, TTC33, TTK, TTLL12, TTLL5, TXNRD1, TYK2, TYMS, U2SURP, UBA2, UBA3, UBA5, UBA52, UBE2C, UBE2D3, UBP1, UBXN8, UFSP2, UGDH, UMPS, UNG, UPF2, UPF3B, UQCR11, URI1, USP3, USP6NL, USP7, UTP14A, UTP25, UTP3, UTP6, VARS1, VRK1, WDR12, WDR19, WDR3, WDR46, WDR77, WDR83OS, WEE1, WRAP53, WRN, XPOT, XRCC1, XYLT1, YARS2, YEATS2, YEATS4, YLPM1, YTHDC1, ZBED4, ZBTB1, ZC3H14, ZCCHC8, ZKSCAN7, ZNF112, ZNF146, ZNF177, ZNF232, ZNF266, ZNF32, ZNF395, ZNF443, ZNF444, ZNF638, ZNF692, ZNF783, ZNF84, ZNF85

Column: 1476-4598-12-70-S2.xlsx-McArdleWilzén_14_Up-Gene_ID
Genes (950): A2M, AAMDC, ABCA1, ABCA6, ABCA8, ABCD3, ABCG2, ABHD3, ACACB, ACAP2, ACO1, ACOT13, ACOT9, ACP6, ACTN4, ACVR1, ADAM23, ADAM28, ADAM9, ADAMTS5, ADAMTS8, ADAP2, ADCY3, ADCYAP1, ADD3, ADGRA2, ADGRG6, ADGRL4, ADH1B, ADI1, ADIPOR2, ADIRF, ADK, AFF1, AGA, AHCYL1, AHNAK, AHR, AKR1C3, AKTIP, ALAD, ALDH1A1, ALDH1A3, ALDH6A1, ALG13, ALG6, ALOX5, AMOTL2, ANGPTL7, ANOS1, ANXA1, ANXA11, ANXA2, ANXA3, ANXA4, ANXA5, ANXA7, AP1S2, AP3S1, APBB2, APOD, APOL1, AQP1, ARF6, ARFIP1, ARHGAP12, ARHGAP15, ARHGAP19, ARHGAP5, ARHGAP6, ARHGEF10, ARHGEF12, ARHGEF26, ARHGEF6, ARL1, ARL4A, ARPC1B, ASAP2, ASPA, ASPH, ASS1, ATOSB, ATP10D, ATP11B, ATP1A2, ATP6AP2, AVPI1, AXL, BACE2, BACH1, BAMBI, BCAR3, BCHE, BCL2L2, BDH2, BDKRB2, BET1, BHLHE40, BHLHE41, BIRC3, BLOC1S1, BLVRB, BNC2, BPGM, BTN3A1, BTN3A2, BTN3A3, C11orf24, C1GALT1C1, C1R, C1RL, C1S, C1orf115, C2CD2, C3, C3AR1, C5AR1, C5orf15, C6orf120, CAB39L, CALCA, CALCB, CALCOCO2, CALHM2, CALU, CAP1, CAPN2, CAPN3, CAPN6, CASP1, CASP4, CASP7, CAST, CAT, CAVIN1, CAVIN3, CBR1, CBX7, CCDC28A, CCND2, CCPG1, CCR1, CD14, CD164, CD2AP, CD302, CD58, CD59, CD63, CD81, CD86, CD99, CDC42EP1, CDH1, CDH19, CEBPB, CEBPD, CELF2, CEP112, CETN2, CFH, CFHR2, CFI, CGA, CHL1, CHMP2B, CHPT1, CHRDL1, CHST3, CIB1, CLEC7A, CLIC4, CLN5, CLU, CMPK1, CMTM6, CNBP, CNN3, CNP, CNPY2, COBL, COL14A1, COL15A1, COL21A1, COL5A3, COL6A2, COL9A3, COLEC12, COMMD8, COMT, COPB2, COPZ2, COQ10B, CORO2B, CPQ, CREB3L2, CREM, CRH, CRIM1, CRISPLD2, CRLF1, CRTAP, CRYAB, CRYBG3, CRYL1, CSF1, CSF1R, CSGALNACT2, CSRP1, CTDSP1, CTDSP2, CTDSPL, CTNNA1, CTNNAL1, CTNND1, CTSA, CTSC, CTSO, CUL4A, CX3CR1, CXCL12, CYB5R1, CYB5R2, CYBRD1, CYFIP1, CYP1B1, DAAM2, DAB2, DAG1, DAP, DCN, DDIT4, DDR2, DDX60, DENND2B, DEPTOR, DHRS3, DHX32, DIAPH2, DIMT1, DISC1, DKK3, DMD, DNASE1L1, DNMBP, DNTTIP2, DOCK1, DPY19L1, DPY19L4, DPYD, DRAM1, DSE, DUSP22, DUSP3, DUSP6, DYNLT3, ECD, ECHDC2, ECM1, ECM2, EDNRB, EEIG1, EFCAB14, EFEMP2, EFHD1, EFR3A, EFS, EGFR, EGR2, EGR3, EHD2, EHD4, EIF2AK3, ELAVL1, ELF1, ELOVL5, EMC2, EMC7, EMP2, EMP3, ENDOD1, EPB41L2, EPHA3, EPS8, ERAP1, ERBB2, ERBB3, ERBIN, ERLIN1, ERLIN2, ERP44, ETF1, ETV1, EVC, EVI5, EXOSC10, EZR, F13A1, F3, F8, FA2H, FABP7, FAM107A, FAM111A, FAM114A1, FAM120A, FAM13A, FAM162A, FAS, FBLN2, FBLN5, FBN1, FBN2, FBXL4, FCER1A, FCGR2A, FCGR2B, FEM1C, FERMT2, FEZ1, FGF1, FGF2, FGL2, FLNB, FLRT2, FMO1, FMO2, FMO3, FN1, FNDC3B, FOXO1, FPR1, FRMD4B, FRYL, FST, FSTL1, FSTL3, FTH1, FUT8, FXYD1, FYCO1, FZD1, FZD2, FZD4, FZD6, FZD7, GALC, GALNT10, GALNT2, GAREM1, GAS2L1, GAS7, GATM, GBE1, GBP1, GBP2, GCA, GCLM, GLA, GLI3, GLT8D1, GLT8D2, GMFB, GNG12, GOLPH3, GORASP1, GPC3, GPC4, GPM6B, GPR137B, GPX3, GRAMD2B, GRB14, GSN, GSTK1, GULP1, GYG1, HACD2, HADHB, HBEGF, HEPH, HERC6, HEXB, HGF, HIF1A, HIGD1A, HLA-DMA, HLA-DPA1, HLA-DRA, HLF, HMG20B, HOXB7, HS2ST1, HSDL2, HSPA12A, HSPB2, ICMT, ID2, ID3, ID4, IDH3A, IDI1, IFI16, IFI27, IFI35, IFI44, IFI44L, IFIH1, IFIT1, IFITM2, IFITM3, IFNGR1, IFNGR2, IGF1, IGFBP4, IGFBP6, IKBKB, IL13RA1, IL15, IL1RAP, IL33, INF2, INSIG1, IQGAP1, IQGAP2, IRF9, ISCU, ISLR, ITGA6, ITGA7, ITGAM, ITGAV, ITGB4, ITGB8, ITIH5, ITM2B, ITPR1, ITPR2, ITPR3, ITPRID2, ITSN1, JAM2, JRKL, KANK1, KANK2, KAT2B, KCNMB4, KCNS3, KCTD12, KCTD9, KDELR3, KIF13B, KIF16B, KLF6, KLF9, KLHL21, KXD1, KYAT3, LAMA2, LAMB1, LAMB2, LAMC1, LAMP2, LAMTOR3, LAPTM4A, LARGE1, LASP1, LAT2, LDLR, LEPR, LGALS1, LGALS3, LGALS3BP, LGI1, LGR4, LHFPL6, LIMA1, LIMCH1, LITAF, LMO4, LMTK1, LPAR1, LPAR6, LPL, LPP, LRIG1, LRP10, LRRC17, LTBP1, LTBP4, LUM, LUZP1, LY96, MAF, MAL, MAMLD1, MAN1A1, MAN2A1, MAN2A2, MAN2B2, MAOB, MAP3K4, MAP4, MATN2, MBD2, MBNL1, MBP, MCAM, MCFD2, MCTP1, MDFIC, MEF2A, MEF2C, MEGF9, MEOX2, MET, METRN, MFAP3L, MIA, MICALL2, MID1, MNDA, MOCS2, MORC4, MOSPD2, MOXD1, MPC1, MPZ, MRPS28, MS4A6A, MSR1, MT1E, MT1F, MT1G, MT1H, MT1HL1, MT1M, MT1X, MT2A, MTARC2, MTFR1, MTR, MVP, MX2, MXRA8, MYDGF, MYOF, MYOT, NACC2, NAGA, NAMPT, NAP1L2, NBN, NCAM1, NCK1, NCOR2, NDEL1, NDP, NDRG1, NDRG2, NDUFAF3, NEDD9, NEK7, NEU1, NFE2L2, NFIB, NGFR, NIBAN1, NID1, NID2, NLGN4X, NMI, NMRK1, NOC3L, NOTCH1, NOTCH2, NPC2, NQO2, NR1H3, NR2F1, NR2F2, NR3C1, NR3C2, NR4A2, NRIP1, NRN1, NRXN1, NRXN3, NTRK2, NUMB, OAT, OGN, OLFML2B, OLFML3, OMD, ORAI3, OSBPL1A, OSR2, OSTM1, P2RY14, P4HA1, P4HA2, PALLD, PALMD, PAMR1, PAQR6, PARL, PARP4, PCSK1, PCSK5, PDE4A, PDE4D, PDE8A, PDGFC, PDGFRA, PDGFRL, PDZD2, PDZRN3, PER1, PER2, PER3, PFKFB3, PHF10, PHF11, PIEZO1, PIGK, PIK3R4, PKD2, PKNOX2, PKP4, PLA2G4A, PLAAT3, PLAT, PLCE1, PLEKHA4, PLEKHB1, PLEKHF2, PLK2, PLLP, PLOD1, PLOD3, PLP1, PLP2, PLPBP, PLPP1, PLPP3, PLS3, PLSCR1, PLSCR4, PLTP, PLXNB3, PLXND1, PMP2, POLI, PON2, PPA2, PPARD, PPP1R12B, PPP1R15A, PPP2R5A, PPT1, PPT2, PRELP, PRKD1, PRNP, PROS1, PRRG1, PRSS23, PSME1, PTCH1, PTEN, PTER, PTGS1, PTPN13, PTPRE, PTPRZ1, PTX3, PXDC1, PYGL, QKI, RAB13, RAB20, RAB21, RAB29, RAB31, RAB32, RAB7A, RAB9A, RAI14, RAP1A, RARB, RARRES2, RASL12, RASSF2, RB1, RBPMS, RCAN1, RDX, RECK, RELN, REXO2, RGL1, RGS1, RHBDF1, RHBDF2, RHOC, RHOG, RHOQ, RMDN1, RNASE1, RNASE4, RNASE6, RNF13, RNF130, ROCK1, ROCK2, RPS27L, RPS6KA3, RRAS, RRBP1, RREB1, RUNX1, RXRA, RXRG, S100A10, S100A11, S100A4, S100A6, S100B, SAMD4A, SAMHD1, SAR1B, SASH1, SAT1, SAV1, SBSPON, SCD, SCML1, SCN7A, SCP2, SCRG1, SDC4, SDCBP, SDHD, SEC23A, SEC24B, SEL1L, SELENOP, SELENOT, SELP, SEMA3B, SEMA3C, SEMA5A, SERPINA3, SERPINB1, SERPINB6, SERPINF1, SERPING1, SERPINI1, SERTAD2, SFRP4, SFRP5, SGCE, SGMS1, SGPP1, SH3BGR, SH3BGRL, SH3BP5, SHFL, SLC15A3, SLC2A10, SLC30A1, SLC33A1, SLC39A1, SLCO1C1, SLCO2B1, SLK, SMARCA2, SMTN, SNAP23, SNCA, SNCG, SNX1, SNX13, SNX5, SORBS1, SOS2, SOWAHC, SOX10, SOX13, SOX9, SP100, SP110, SPARC, SPARCL1, SPART, SPATA6, SPHK1, SPON2, SPRED2, SPRY1, SPRY2, SPTBN1, SPTLC1, SPTSSA, SQSTM1, SREK1, SRPRA, SRPX, SRPX2, SSPN, ST6GALNAC2, STAB1, STARD13, STAT6, STK3, STOM, STON1, STRN3, STS, STX7, STXBP3, SUCLG2, SWAP70, SYDE1, SYNGR1, SYNPO, SYPL1, TAB2, TAC1, TACC1, TANK, TBC1D15, TCEAL9, TCF7L1, TCFL5, TCIM, TCTN3, TENT5A, TFAP2A, TFE3, TFPI, TFPI2, TGFB1I1, TGFBI, TGFBR2, TGFBR3, TGIF1, TGIF2, TGOLN2, THBD, THBS2, THBS4, TIGAR, TJP1, TJP2, TLE1, TLN1, TLR2, TM6SF1, TMBIM1, TMED10, TMED5, TMED9, TMEM109, TMEM135, TMEM140, TMEM158, TMEM165, TMEM168, TMEM267, TMEM39A, TMEM43, TMEM47, TMEM70, TMOD2, TMT1A, TMX1, TNFAIP6, TNFRSF10B, TNFRSF12A, TNFRSF1A, TNS1, TNS2, TNS3, TNXB, TOB1, TOGARAM1, TOR1AIP1, TPBG, TPCN1, TPD52L1, TPP1, TRAM1, TRAM2, TRIM22, TRIM38, TRIM5, TRIM8, TRIP10, TRIP6, TRPS1, TSLIG3A, TSPAN6, TSPAN8, TSPO, TUBB6, TULP3, TUT7, TVP23B, UBA3, UBE2A, UFL1, UGDH, USP25, USP6NL, UTS2, UXS1, VAMP5, VCL, VGLL3, VIM, VIP, VSIG4, WARS1, WFDC1, WIPF1, WIPI1, WLS, WNT5A, WWC3, WWP1, WWTR1, XAF1, XPOT, YBX3, ZBTB1, ZCCHC24, ZDHHC7, ZEB2, ZFP36L1, ZFYVE21, ZMPSTE24, ZMYM6, ZNF106, ZNF217, ZNF267, ZNF274, ZNF536, ZNF706

Column: 1476-4598-12-70-S2.xlsx-McArdleWilzén_23_Up-Gene_ID
Genes (920): AAMDC, AASDHPPT, ABCC1, ABCC4, ABCE1, ABI2, ABR, ACAA2, ACAT1, ACOT13, ACP6, ACTL6A, ACTR5, ACY1, ADAM17, ADGRA3, ADI1, ADPRM, ADRA2C, ADSL, ADSS2, AGBL5, AGK, AGT, AHCY, AIMP1, AIMP2, ALDH18A1, ALDH5A1, ALDH6A1, ALDH7A1, ALG8, ALG9, ALK, ALMS1, ALX1, AMD1, AMMECR1, AMOTL2, AMPD2, ANAPC1, ANAPC13, ANAPC15, ANAPC5, ANO3, ANOS1, ANP32A, ANP32B, ANP32E, AOPEP, AP3M2, APEX1, APOO, APRT, ARAP3, ARB2A, ARC, ARHGAP29, ARHGEF10, ARHGEF2, ARHGEF7, ARL1, ARL5A, ARMC6, ASAP2, ASB13, ASCL1, ASL, ASNSD1, ASS1, ATF5, ATIC, ATP10D, ATP5F1B, ATP5MC2, ATP5ME, ATP5MG, ATP5PO, ATRAID, AUP1, AVEN, B4GALT3, BAMBI, BAZ1A, BCAT1, BCL7A, BDH1, BID, BNC2, BOP1, BRD9, BTF3, BYSL, BZW2, C14orf93, C19orf53, C1QBP, C5AR1, CA12, CACYBP, CAD, CALB1, CAMKK2, CAMKV, CBS, CCDC59, CCNB1, CCNB1IP1, CCNH, CCNI, CCT3, CCT4, CCT5, CCT7, CCT8, CD320, CDH10, CDK2, CDK2AP1, CDK4, CDK5RAP2, CEBPZ, CEP43, CEP68, CETN3, CHD1L, CHL1, CHODL, CHORDC1, CKS2, CLCC1, CLK2, CLNS1A, CLPP, CNBP, CNIH4, CNNM3, CNPY2, CNPY3, COA4, COLEC11, COPB2, COPG1, COQ8A, COX10, COX15, COX5B, COX6B1, COX7A2L, COX7C, COXFA4, CPNE1, CRABP1, CREB5, CREBZF, CRTAP, CRY1, CRYZL1, CSE1L, CSNK2A2, CSRP2, CTNNBL1, CUL5, CUX2, CXCL1, CXCL3, CXCL8, CYFIP1, CYRIA, DACH1, DAP, DAP3, DARS1, DAZAP1, DBF4, DCP2, DCTPP1, DDR1, DDR2, DDX1, DDX10, DDX18, DDX21, DDX23, DDX25, DDX27, DDX47, DDX54, DECR1, DELE1, DGUOK, DHPS, DHX15, DHX40, DHX57, DIMT1, DKC1, DLGAP2, DLL3, DNAAF2, DNAAF5, DNAJC2, DPH5, DPY19L4, DUSP10, DUSP11, DUSP4, DYRK2, DYRK3, DZANK1, ECHDC1, ECSIT, EEF1B2, EEF1D, EFS, EHMT2, EI24, EIF1AY, EIF2AK3, EIF2B4, EIF2B5, EIF2S2, EIF3A, EIF3B, EIF3D, EIF3E, EIF3H, EIF3K, EIF3M, EIF4E2, EIF4EBP1, EIF5B, EIPR1, ELAC2, ELK1, ELMO1, ELOVL6, EMG1, ERAL1, ERBB4, ERCC1, ERCC3, ESF1, ESRRA, ESS2, ETV1, EXOC3, EXOSC4, EXOSC7, EXOSC9, EXTL2, FABP6, FAHD2A, FAM13A, FAM162A, FAM216A, FARS2, FASTKD2, FASTKD3, FBL, FBP1, FBXO5, FEZ1, FGF1, FGF2, FGFR1, FKBP10, FLAD1, FLNB, FRMD4B, FUBP3, FZD2, FZD7, GABBR2, GADD45GIP1, GAL, GALNT14, GALNT2, GAMT, GAR1, GART, GATAD2A, GCAT, GCDH, GCHFR, GCLC, GCN1, GDI2, GEMIN4, GFER, GGCT, GID8, GLB1L2, GLDC, GMCL1, GMPS, GNL3, GOLPH3L, GOSR1, GPN1, GPN3, GPR19, GRPEL1, GRSF1, GRWD1, GSTO1, GTF2E2, GTF2F2, GTF3C3, GTPBP4, GTPBP8, GULP1, HACL2, HADHA, HAX1, HDAC2, HDAC9, HDHD5, HDLBP, HEATR1, HGF, HHAT, HIGD2A, HIKESHI, HILPDA, HK2, HLF, HLTF, HMGA1, HNRNPA1, HNRNPC, HNRNPD, HOMER1, HOMER3, HOOK2, HOXD10, HOXD3, HOXD4, HS3ST2, HSPA6, HSPA9, HSPBP1, HSPD1, HSPE1, HTR3A, HTRA2, HYOU1, IARS1, IARS2, IER5, IFRD2, IFT81, IMMT, IMP4, IMPACT, IMPDH2, INTS13, INTS3, IPO4, IPO5, IQCB1, ITPA, ITPKC, ITPR1, JADE3, KATNB1, KCNAB1, KCNN2, KCTD3, KDM5D, KEAP1, KIT, KLHL23, KXD1, LAPTM4B, LARP7, LARS2, LAS1L, LDAH, LDHB, LDOC1, LGR5, LGTN, LIF, LIG3, LILRA4, LLGL1, LMNB2, LMO3, LONP1, LPGAT1, LRP12, LRP6, LRPPRC, LRRC1, LRRC23, LRRC8D, LSG1, LSM14A, LSM2, LSM5, LSM7, LTA4H, LYRM4, MAD2L1, MAEA, MAK16, MANF, MANSC1, MAP4, MAPK10, MBD3, MCCC1, MCCC2, MCTS1, MDN1, ME2, MED12, MED17, MED28, MEPCE, METAP1, METAP2, METTL5, METTL9, MFAP3L, MFAP4, MGA, MID1, MIS18A, MKRN2, MMADHC, MMP1, MMP24, MPC1, MPHOSPH10, MPST, MRM3, MRPL11, MRPL15, MRPL18, MRPL23, MRPL3, MRPL33, MRPL40, MRPL48, MRPL9, MRPS16, MRPS17, MRPS18A, MRPS2, MRPS27, MRPS30, MRPS35, MTARC1, MTFR1, MTHFD2, MTHFD2L, MTIF2, MTMR2, MTR, MTREX, MTX1, MUC5AC, MYBBP1A, MYCN, MYO19, MZF1, NACA, NAP1L1, NARS2, NBN, NCAPD3, NDUFA7, NDUFA9, NDUFAF3, NDUFAF4, NDUFC2, NDUFS2, NDUFS4, NDUFS6, NELFA, NELFE, NELL1, NENF, NETO2, NFIB, NFU1, NFYA, NHLH2, NHP2, NIF3L1, NIT2, NKAPD1, NLE1, NLGN4Y, NMD3, NME7, NMU, NOAZFP, NOC3L, NOL6, NOL7, NOL8, NOP14, NOP16, NOP53, NPAT, NPM1, NPM3, NR2F1, NRIP1, NSA2, NSMAF, NSMF, NTAQ1, NTHL1, NUCLEOLIN, NUDT11, NUDT3, NUDT9, NUP155, NUP205, NUP37, NUP54, NUP88, NUP93, ODC1, OGDHL, OLA1, ORC2, P3H4, PA2G4, PAAF1, PABPC3, PAICS, PAM, PATZ1, PCBP2, PCCB, PCF11, PCGF1, PDCD11, PDCD2, PDE10A, PDE8B, PDIA6, PDLIM4, PDS5A, PDZRN3, PENK, PES1, PEX12, PEX5, PFAS, PFKM, PGAP1, PGLS, PHB2, PHGDH, PHTF2, PKP4, PLCG1, PLEK2, PLXNB3, PMAIP1, PMPCA, PMPCB, PMS1, PNO1, POGLUT2, POLD2, POLD3, POLDIP2, POLR1C, POLR1D, POLR1E, POLR2F, POLR2H, POLR2I, POLR3D, POPDC3, POU6F1, PPA1, PPA2, PPARGC1A, PPAT, PPEF1, PPM1G, PPP1R11, PPRC1, PRDX4, PRDX6, PREP, PRIM2, PRKD3, PRMT5, PRPF3, PRPF40A, PRPS2, PRSS12, PSAT1, PSMA5, PSMB1, PSME4, PSMG1, PSMG2, PSRC1, PTBP1, PTDSS1, PTGS2, PTPN13, PTPRO, PUM3, PUS3, PUS7, PWP1, PYCR1, QPRT, RAB33A, RABEPK, RACK1, RAD50, RAI14, RAN, RANBP17, RBBP8, RBM28, RBMX, RELN, RET, RFC1, RFX5, RFXANK, RHOBTB3, RIF1, RLIG1, RMND5A, RNASEH1, RNF113A, RNF126, RPGRIP1L, RPIA, RPL10, RPL10A, RPL12, RPL13, RPL13A, RPL14, RPL17, RPL18, RPL19, RPL23, RPL23A, RPL24, RPL3, RPL31, RPL34, RPL35, RPL35A, RPL36, RPL37, RPL37A, RPL4, RPL41, RPL5, RPL7A, RPL8, RPLP0, RPP38, RPRD1A, RPS10, RPS12, RPS15, RPS15A, RPS16, RPS21, RPS25, RPS3, RPS5, RPS6, RPS6KA2, RPS7, RPS9, RRP1, RRP7A, RRP9, RSAD1, RSF1, RSL1D1, RSL24D1, RUVBL1, RUVBL2, RWDD1, RYK, SAMM50, SAP30, SARM1, SCAP, SCD, SCHIP1, SDC1, SDF2, SEC63, SEH1L, SEMA4C, SEMA5A, SET, SF3B3, SGSM3, SGTA, SH3YL1, SHMT2, SHQ1, SINHCAF, SKIC2, SKP2, SLC16A1, SLC19A1, SLC19A2, SLC1A5, SLC25A3, SLC25A37, SLC25A38, SLC25A6, SLC30A3, SLC30A9, SLC35A3, SLC35F2, SLC39A1, SLC39A4, SLC39A6, SLC4A2, SLC4A7, SLC5A6, SLC6A15, SLC75A1, SLC7A5, SLIT1, SLIT3, SMAD3, SMARCA5, SMIM7, SMS, SMYD3, SNAI1, SNAPC1, SNRNP200, SNRNP35, SNRPA, SNRPB2, SNRPD1, SNRPD2, SNRPD3, SNRPE, SNRPF, SNRPG, SNX7, SORD, SOX9, SPART, SPRED2, SRD5A1, SRF, SRP72, SRRT, SRSF3, SRSF7, SSB, SSBP1, SSR2, SSR4, ST13, ST18, ST3GAL6, ST6GALNAC5, STAMBP, STK3, STT3A, SUCLG1, SUPT3H, SV2C, SYNCRIP, TAC3, TAF1D, TAF7, TARS1, TBC1D8, TBCE, TBP, TCF12, TCF3, TCP1, TCTN3, TDG, TDRD3, TENM4, TEX10, TFAP4, TFB2M, TFRC, TGIF1, TGIF2, THG1L, THSD7A, THUMPD1, THUMPD2, THYN1, TIAM1, TIMCC, TIMELESS, TIMM13, TIMM8B, TIMM9, TJAP1, TKT, TLK1, TMED7, TMEM100, TMEM126B, TMEM131, TMEM135, TMEM147, TMEM161A, TMEM168, TMEM186, TMEM187, TMEM33, TMEM39A, TMEM92, TMEM97, TNFRSF10B, TNFRSF21, TNPO1, TOGARAM1, TOMM20, TOMM22, TP53, TP53I11, TP53I3, TPP2, TPRKB, TRAF4, TRAP1, TRAPPC6A, TRIAP1, TRIM28, TRIM9, TRMT1, TRMT11, TRMT13, TSFM, TSKU, TSLIG3A, TSN, TSPAN6, TSR1, TTC27, TTC33, TTLL12, TWIST1, TXNRD1, U2AF2, UBA5, UBA52, UBA6, UBE2NL, UBXN8, UFSP2, UMPS, UNG, UQCR11, URI1, USP3, USP34, USP39, USP7, UTP14A, UTP25, UTP3, UXT, VARS1, VGF, VLDLR, VPS37B, VPS72, VWA8, WASF1, WDR12, WDR13, WDR19, WDR3, WDR41, WDR43, WDR45, WDR46, WDR70, WDR77, WRAP53, WRN, XPOT, XRCC1, XYLT1, YARS2, YEATS4, ZNF112, ZNF146, ZNF184, ZNF232, ZNF32, ZNF384, ZNF395, ZNF444, ZNF516, ZNF536, ZNF692, ZNF783, ZNF84, ZPR1, ZSCAN12
